Source: Rummagene, which extracts columns of genes from supplementary tables. Genes are given as human symbols even where the study used another organism, and not in the table's order.

Genes (2301): AASDH, ABCA5, ABCA6, ABCB1, ABCB6, ABCC1, ABCC8, ABCD3, ABCG1, ABHD16A, ABHD3, ABI3BP, ABLIM1, ABR, ACAA1, ACAD8, ACAD9, ACADM, ACADVL, ACD, ACIN1, ACKR3, ACOT7, ACOX2, ACSF3, ACSL1, ACSL3, ACSS2, ACSS3, ACTL6A, ACYP1, ADA, ADAM15, ADAM19, ADAM28, ADAMTS1, ADAMTS12, ADAMTS2, ADAMTS9, ADAMTSL1, ADAMTSL4, ADARB1, ADARB2, ADCK5, ADCY5, ADCY7, ADD1, ADGRB3, ADGRG1, ADGRG6, ADGRL2, ADGRL3, ADGRL4, ADHFE1, ADISSP, ADK, ADM, ADNP, ADORA3, AEBP1, AFAP1L1, AFAP1L2, AGA, AGBL5, AGFG1, AGPAT1, AGPAT3, AGPAT4, AGRN, AHDC1, AIMP1, AJUBA, AK5, AKAP12, AKAP19, AKAP8, AKT1, ALAD, ALDH16A1, ALDH3A2, ALG6, ALKAL2, ALKBH7, ALOX5, ALPL, ALS2, AMFR, AMOTL1, ANGPTL1, ANGPTL8, ANKH, ANKRD13D, ANKRD17, ANKRD23, ANKRD27, ANKRD29, ANKRD37, ANKRD39, ANKS6, ANO1, ANO6, ANO8, ANP32E, ANXA4, ANXA5, ANXA6, AOAH, AOX1, AP1B1, AP3D1, APBB2, APC, APC2, APEX1, APOA1, APOD, APOM, APRT, AQR, ARAP2, ARFGAP2, ARFGEF1, ARGLU1, ARHGAP10, ARHGAP24, ARHGAP30, ARHGAP33, ARHGAP35, ARHGAP4, ARHGAP44, ARHGAP45, ARHGAP6, ARHGAP8, ARHGEF10, ARHGEF10L, ARHGEF16, ARHGEF2, ARHGEF25, ARHGEF3, ARHGEF40, ARID1A, ARID5A, ARIH1, ARL6IP6, ARMC6, ARMC7, ARMC8, ARMC9, ARMCX4, ARRB1, ART3, ARTN, ASAP2, ASB1, ASCC2, ASCC3, ASIC3, ASPH, ASXL2, ATAT1, ATF2, ATG16L1, ATG16L2, ATG5, ATG7, ATL2, ATN1, ATOH8, ATOSB, ATP10D, ATP13A2, ATP2A2, ATP2B4, ATP6V1C1, ATP8A1, ATPAF2, ATRN, ATXN1, ATXN7L1, AUP1, AURKAIP1, AURKB, AURKC, AUTS2, AVIL, AVL9, AXIN1, B3GAT1, B3GNT2, B4GALNT1, B4GALNT3, B4GALT3, B9D1, BABAM2, BACE1, BAG6, BAIAP2, BAMBI, BANK1, BAZ1A, BAZ2A, BBC3, BBOF1, BCAP29, BCAR3, BCCIP, BCHE, BCL6, BCL6B, BCL9L, BCS1L, BECN1, BEX3, BICD1, BICD2, BICRA, BICRAL, BIN1, BIRC3, BIRC6, BIRC7, BLMH, BLNK, BOC, BOLA1, BPI, BRD1, BRD10, BRD8, BRME1, BRPF3, BRSK2, BSCL2, BTBD2, BTD, BUB3, BUD13, BUD23, BZW2, C12orf56, C12orf75, C14orf93, C16orf86, C16orf89, C18orf32, C1QTNF1, C1QTNF12, C1QTNF3, C1QTNF7, C1orf159, C1orf198, C1orf21, C1orf35, C1orf52, C2orf42, C8orf82, C9orf72, CA11, CABLES1, CACFD1, CACHD1, CACNA1H, CACNA2D4, CACNB1, CAD, CADM1, CADM2, CADM3, CADPS2, CALM1, CALM3, CALML4, CALU, CAMK2B, CAMK2D, CAMKK1, CAPG, CAPN1, CAPN11, CAPN2, CAPN7, CAPS2, CAPZB, CARD10, CARMIL1, CARNS1, CARS2, CASC3, CASK, CAST, CAT, CAV1, CBARP, CBFA2T3, CBLB, CBLL1, CBS, CBX2, CCDC102B, CCDC107, CCDC171, CCDC47, CCDC50, CCDC51, CCDC61, CCDC68, CCDC78, CCDC88B, CCM2, CCND3, CCNG2, CCR10, CCT2, CD14, CD163, CD164, CD2BP2, CD37, CD44, CD47, CD53, CD58, CD59, CD69, CD72, CD81, CDADC1, CDC16, CDC25B, CDC42BPA, CDC42EP3, CDC42EP4, CDH11, CDH24, CDH6, CDK16, CDK5RAP2, CDKN1C, CDKN2D, CDKN3, CDNF, CDS2, CELF2, CELF6, CELSR2, CEMIP, CEMIP2, CENPV, CEP192, CEP250, CEP350, CEP85L, CFAP298, CFAP410, CFAP44, CFAP69, CFAP91, CFD, CFI, CFL2, CFP, CHADL, CHAMP1, CHD4, CHD7, CHI3L1, CHI3L2, CHL1, CHN1, CHPF2, CHRD, CHRDL1, CIAO3, CIDEA, CIRBP, CKAP5, CKLF, CLASP2, CLDN15, CLDND1, CLDND2, CLEC10A, CLEC12A, CLEC2B, CLEC4A, CLIC3, CLINT1, CLIP2, CLIP4, CLK1, CLK4, CLN5, CLN6, CLPTM1, CLSTN1, CLSTN3, CLTCL1, CMC2, CMIP, CMTM3, CMTM5, CNIH1, CNIH3, CNN3, CNNM3, CNOT12, CNPY3, CNR1, CNTFR, CNTN4, CNTRL, COASY, COBL, COBLL1, COCH, COG1, COG4, COL14A1, COL18A1, COL1A1, COL27A1, COL3A1, COL4A5, COL6A1, COL6A3, COLQ, COMMD3, COPZ2, COQ9, CORO1B, COX7A1, CPB1, CPEB2, CPLANE1, CPNE2, CPNE3, CPNE8, CPOX, CPSF3, CPSF6, CRACDL, CRADD, CRBN, CREB3L1, CREB5, CREBBP, CREBZF, CRELD1, CRLF1, CRNKL1, CRTC1, CRTC2, CRY1, CRYAB, CSF1R, CSF3, CSK, CST3, CST7, CSTF3, CSTPP1, CTBS, CTC1, CTDP1, CTIF, CTNNA3, CTNNAL1, CTNNBIP1, CTR9, CTSA, CTSF, CTTNBP2, CUEDC1, CUL4A, CUL7, CUX1, CWC15, CYB5B, CYBA, CYFIP2, CYP19A1, CYP26B1, CYP2J2, CYP4B1, CYP4X1, CYREN, CYSTM1, CYTH1, CYTIP, CZIB, DAAM1, DAGLA, DALRD3, DAPK3, DARS1, DAXX, DBN1, DBNDD2, DBP, DCAF1, DCAF5, DCLK1, DCN, DCP1B, DCP2, DCST2, DCTPP1, DCUN1D4, DCXR, DDAH1, DDB2, DDR1, DDRGK1, DDX17, DDX24, DDX31, DDX39A, DDX47, DDX5, DDX56, DDX60, DDX60L, DECR1, DEDD2, DENND1A, DENND2D, DENND4C, DERA, DERL1, DES, DET1, DGAT2, DGCR2, DGCR8, DHPS, DHX15, DHX16, DHX32, DHX35, DHX37, DHX57, DHX58, DIAPH1, DIAPH2, DIDO1, DIPK1B, DIPK2A, DISP2, DIXDC1, DKC1, DKK3, DLC1, DMAC2, DMAP1, DMD, DMKN, DMXL1, DNAJA2, DNAJB2, DNAJB4, DNAJC13, DNALI1, DNASE1L1, DNM2, DNM3, DNMBP, DNMT3A, DNPEP, DOCK10, DOCK2, DOK3, DOK4, DOK6, DOP1A, DORIP1, DPAGT1, DPM2, DPP7, DPP8, DPYD, DPYSL2, DPYSL3, DRAP1, DRC3, DRC9, DROSHA, DTNB, DUSP10, DUSP15, DUSP23, DUSP26, DUT, DXO, DYNC1H1, DYNC1LI2, DYNC2H1, DYNLT5, DYRK2, DYSF, E2F5, EAF2, EBF1, EBF4, ECH1, ECI2, ECM1, EDEM3, EDNRA, EEIG1, EEPD1, EFCAB13, EFCAB7, EFR3A, EGFL7, EGFLAM, EGLN2, EGLN3, EIF2A, EIF2AK1, EIF2AK4, EIF4E3, EIF4G1, EIF6, ELAC2, ELL3, ELMO2, ELP5, EMC9, EMCN, EML1, EML2, EML4, EMP3, EMSY, ENKD1, ENO2, ENOPH1, ENTPD2, ENTPD5, EPAS1, EPB41L1, EPB41L4B, EPC1, EPC2, EPG5, EPHA4, EPHB4, EPOR, EPRS1, EPS15, EPS8, ERAL1, ERBB2, ERCC2, ERF, ERG, ERI2, ERLEC1, ERLIN1, ERN1, ESAM, ETFA, ETS1, ETV4, ETV7, EVA1B, EVL, EXOC6, EXOSC9, EXT2, EYA2, FAAP100, FABP3, FAF1, FAIM2, FAM107B, FAM114A2, FAM120AOS, FAM120B, FAM124B, FAM13C, FAM20A, FAM20C, FAM219A, FAM229A, FAM3A, FAM50A, FAM50B, FAM81A, FAP, FASTKD3, FAT1, FBH1, FBL, FBLN2, FBLN7, FBN1, FBXL19, FBXL5, FBXO11, FBXO22, FBXO3, FBXO32, FBXO38, FBXO4, FBXO8, FBXW5, FCSK, FER, FERMT2, FERMT3, FEZ1, FEZ2, FGF13, FGFR4, FHIP1B, FIP1L1, FKBP10, FKBP1B, FKBP2, FLNA, FLOT2, FLRT2, FLRT3, FLVCR2, FMC1-LUC7L2, FMNL2, FMO1, FN3K, FN3KRP, FNDC3A, FNDC5, FOLR2, FOS, FOSL2, FOXD1, FOXK2, FOXRED1, FPGS, FREM1, FRMD1, FRMD4A, FRMD6, FRY, FRYL, FTSJ3, FUOM, FUT8, FXR1, FXYD1, FXYD7, FYCO1, FYN, FZD6, FZR1, G6PD, GAB2, GAB3, GALC, GALNS, GALNT17, GAREM1, GARNL3, GAS2L1, GATB, GATM, GBE1, GBP2, GCGR, GCH1, GCHFR, GCLC, GDI1, GDPD3, GDPD5, GET1, GFAP, GFM2, GFRA3, GGA3, GIGYF2, GINS3, GIT1, GJB1, GLB1, GLCE, GLDN, GLIPR1, GLMN, GLOD4, GMDS, GNAI1, GNL1, GNPAT, GOLGB1, GORASP2, GPAA1, GPAM, GPATCH2, GPATCH4, GPD1, GPER1, GPN3, GPR162, GPRC5B, GPT, GPT2, GRAMD4, GRAP2, GRB14, GRIA2, GRIK3, GRK5, GRN, GRPEL1, GRTP1, GSE1, GSN, GSPT1, GSTA4, GTF2H4, GTF3A, GTF3C5, GUK1, GULP1, HAAO, HACE1, HACL1, HAPLN2, HAPLN3, HAUS4, HAUS7, HCFC1, HCFC1R1, HCK, HCLS1, HDAC3, HDAC6, HDAC7, HDAC8, HDC, HDGFL3, HDHD2, HDLBP, HEATR6, HECTD2, HECTD3, HELQ, HERPUD1, HES4, HEXB, HGF, HIC1, HIF1A, HIPK1, HIPK3, HIRIP3, HK3, HKDC1, HLA-DMA, HLA-DMB, HLA-DQB1, HLF, HMCES, HMG20B, HMGCR, HMGXB4, HNMT, HNRNPA2B1, HNRNPH3, HNRNPLL, HNRNPM, HOPX, HOXA3, HOXA9, HOXB2, HOXD10, HOXD3, HOXD8, HPS4, HSBP1L1, HSD17B4, HSDL2, HSF1, HSPA12B, HSPBAP1, HSPG2, HTATIP2, HTRA3, HYAL2, HYCC1, HYI, ICA1, ICAM2, ICAM3, ID3, IFI44L, IFNGR1, IFRD1, IFT140, IFT25, IFT27, IFT57, IGF1, IGFBP3, IGFBP7, IGHMBP2, IGSF1, IGSF21, IL11RA, IL17D, IL17RB, IL17RC, IL18BP, IL20RB, IL33R, IL34, ILRUN, IMMP2L, IMP3, IMPA1, IMPDH2, INF2, ING1, INO80E, INPP4B, INPP5D, INPP5K, INSC, INSIG1, INTS1, INTS10, INTS3, INTS6L, INTS9, INVS, IP6K2, IPO11, IPO13, IQGAP1, IQSEC2, IRF2BP2, ISG20, ISLR, ITGA1, ITGA7, ITGAE, ITGB2, ITGB4, ITGB5, ITGB7, ITGBL1, ITIH3, ITIH4, ITM2A, ITM2B, ITPA, ITPRID2, IVNS1ABP, JADE2, JAG2, JAM3, JCAD, JTB, KANSL1, KAZALD1, KAZN, KCNAB1, KCNAB2, KCNH2, KCNH8, KCNIP3, KCNMA1, KCTD3, KDM2A, KDM3B, KEAP1, KHDRBS1, KHDRBS3, KIAA0753, KIAA1217, KIF13A, KIF1A, KIF22, KIF5C, KIFAP3, KLC2, KLF16, KLF3, KLF6, KLHDC8A, KLHDC9, KLHL13, KLHL29, KLHL42, KLK1, KMT5B, KMT5C, KPNA1, KRABD3, KRR1, KRT1, KRT13, KRT5, KTN1, L3HYPDH, L3MBTL1, L3MBTL2, LAMA1, LAMA2, LAMB1, LARP4B, LARP6, LAS1L, LCN10, LCN12, LCNL1, LCOR, LCP2, LDLRAD2, LDOC1, LENG8, LGALS3BP, LGI1, LGI3, LGR5, LHCGR, LHPP, LHX6, LIG1, LIMCH1, LIPE, LMAN2, LMBRD1, LMF1, LMNA, LMNB2, LMO2, LMTK1, LONP1, LONRF1, LOXL3, LPAR1, LRATD1, LRBA, LRIF1, LRP5, LRP6, LRRC17, LRRC32, LRRC34, LRRC45, LRRC8A, LRRK2, LRRTM1, LRSAM1, LSM7, LSP1, LST1, LTBP1, LTBP4, LTO1, LUC7L, LVRN, LYPLAL1, LYSMD2, LYST, MACO1, MAEA, MAGED1, MAGED2, MAGI1, MAL, MALT1, MAMDC4, MAMLD1, MAN1B1, MAN2B1, MAP2, MAP3K1, MAP3K11, MAP3K7, MAP3K8, MAP6, MAPK10, MAPK3, MAPK7, MAPKAP1, MAPRE2, MAPRE3, MARCHF5, MARCHF6, MARCHF7, MARF1, MARK1, MARK2, MATN3, MBD5, MBNL1, MBNL2, MBOAT7, MBTPS1, MCM3AP, MCM9, MCMBP, MCOLN3, MCRS1, MCTP1, MCTP2, MCTS1, MCUB, MDC1, MDFI, MDGA1, MDN1, ME1, MECOM, MECP2, MED12, MED16, MED23, MED26, MED31, MED4, MED7, MEF2C, MEF2D, MEGF6, MEGF8, MEIS1, MELTF, MEPCE, MERTK, METRN, METTL3, MFAP3, MFAP3L, MFGE8, MFSD1, MFSD2A, MFSD8, MGME1, MGP, MICALL2, MIDEAS, MIDN, MIEN1, MIF4GD, MINDY3, MIS18BP1, MITD1, MKKS, MKLN1, MKNK2, MLLT3, MLPH, MLST8, MMP19, MMP2, MMP28, MNMIP1, MOB2, MON1A, MORC2, MOSPD3, MOXD1, MPDZ, MPG, MPP1, MPZ, MPZL2, MRAS, MRC2, MRGPRF, MROH6, MRPL1, MRPL19, MRPL22, MRPL43, MRPL55, MRPS12, MRPS14, MRPS34, MRTFB, MS4A14, MSH6, MSR1, MT1F, MTA3, MTARC1, MTARC2, MTCH2, MTERF2, MTFR1, MTG1, MTM1, MTMR10, MTMR2, MTMR4, MTNAP1, MTR, MTRR, MTSS1, MTURN, MTUS1, MUC1, MVD, MVK, MX2, MXI1, MXRA8, MYBBP1A, MYCT1, MYH11, MYH14, MYL3, MYO18A, MYO1B, MYO1D, MYO1E, MYO1F, MYO5A, MYO9B, MZF1, N4BP1, N4BP2L1, NAA20, NAALAD2, NAALADL2, NAB2, NAF1, NAGA, NAPEPLD, NARS1, NAT14, NAV2, NBEA, NCALD, NCAM2, NCBP2, NCF2, NCF4, NCKAP1L, NCKAP5L, NCOA1, NCOA3, NCS1, NDFIP2, NDRG1, NDRG4, NDUFAF3, NDUFAF6, NEBL, NECTIN1, NECTIN3, NEDD4L, NEDD9, NEK1, NEK3, NEK9, NELFCD, NELFE, NEO1, NEXN, NFASC, NFATC1, NFATC4, NFE2L2, NFIB, NFIC, NFIX, NFKB1, NGDN, NHERF1, NHSL3, NID1, NKAIN4, NLE1, NLGN3, NLRP1, NMT1, NOL3, NOSTRIN, NOTCH4, NOVA1, NPDC1, NPHP4, NPL, NPM3, NPNT, NPR1, NPR2, NPRL2, NPTN, NR2C1, NR2C2AP, NR2F1, NR3C1, NR4A3, NRCAM, NRDC, NRF1, NRXN1, NSD1, NSDHL, NSMAF, NSMF, NT5C, NT5E, NTM, NTNG1, NUCB1, NUDT14, NUDT16L1, NUDT18, NUDT5, NUP188, NUP205, NUP214, NUP85, NXPH3, OAF, OGT, OLFM1, OLFML1, OLFML2B, OLFML3, OPA1, OSBPL1A, OSBPL5, OSBPL7, OSGEPL1, OSR2, OXA1L, OXNAD1, P2RX1, P2RY2, P4HA2, P4HB, P4HTM, PABIR2, PACC1, PACS2, PAK3, PALLD, PALMD, PAM16, PAN3, PAQR4, PAQR6, PARD3, PARD6A, PARP10, PARP16, PARP2, PARVG, PASK, PAX8, PAXX, PCBP4, PCCA, PCDH1, PCDH9, PCED1A, PCGF2, PCGF5, PCIF1, PCK1, PCK2, PCM1, PCNX1, PCOLCE2, PCSK2, PCTP, PDE1B, PDE2A, PDE5A, PDE8B, PDE9A, PDGFRA, PDIA2, PDIA5, PDK4, PDLIM2, PDLIM3, PDLIM4, PDS5B, PDZD2, PDZD4, PDZRN3, PDZRN4, PEG10, PELP1, PEMT, PEPD, PER1, PEX11G, PEX19, PEX5L, PFDN6, PFKFB2, PFKFB3, PFKL, PFKP, PGRMC2, PGS1, PHACTR2, PHACTR3, PHF1, PHF14, PHF2, PHF21A, PHF23, PHF7, PHF8, PHLDB1, PHLDB2, PHRF1, PHTF2, PHYHIP, PIBF1, PICK1, PIGB, PIGQ, PIGT, PIGU, PIGZ, PIH1D1, PIK3CB, PIK3R1, PINLYP, PIP4P1, PIP4P2, PISD, PITPNA, PITRM1, PJA1, PKD2, PKIA, PKIG, PKN2, PLA2G2A, PLAGL1, PLAT, PLBD1, PLCD4, PLCG2, PLCL2, PLD1, PLEC, PLEK, PLEKHA7, PLEKHG5, PLEKHO1, PLIN1, PLK2, PLOD2, PLOD3, PLRG1, PLS3, PLSCR1, PLSCR4, PLTP, PLXDC2, PLXNA2, PMEPA1, PMM1, PMPCB, PNKP, PNMT, PNPLA2, PNPLA6, POC1B, POC5, PODXL, POFUT2, POGK, POGZ, POLG2, POLI, POLR1H, POLR3H, POMC, POMT2, PON3, POPDC3, POSTN, PPAN, PPARG, PPCDC, PPFIA1, PPFIA3, PPIG, PPIL1, PPM1A, PPM1G, PPM1M, PPME1, PPP1CB, PPP1R12A, PPP1R14A, PPP1R16A, PPP1R1B, PPP1R35, PPP1R3F, PPP1R7, PPP1R9B, PPP2R1A, PPP2R1B, PPP2R2B, PPP2R3C, PPP3CB, PPP3CC, PPP5C, PPP6C, PPP6R1, PPT2, PPWD1, PQBP1, PRCC, PRDM1, PRDM11, PRDM2, PREX1, PRICKLE1, PRIMA1, PRKACB, PRKAG2, PRKAR1A, PRKCD, PRKCH, PRKRA, PROSER2, PRPF38B, PRPH, PRRC2B, PRRG1, PRRG3, PRSS23, PRSS53, PSAP, PSD, PSMA3, PSMB10, PSMB4, PSMD11, PSMD6, PSRC1, PSTPIP1, PTBP1, PTBP3, PTCH1, PTGDS, PTH1R, PTHLH, PTK2B, PTPA, PTPDC1, PTPN23, PTPN5, PTPN6, PTPRB, PTPRE, PTPRF, PTPRM, PTPRN2, PTPRS, PTPRZ1, PTS, PTTG1IP, PUM1, PVR, PWP2, PWWP2A, PXN, PYM1, PYROXD2, QDPR, QRICH2, QSOX1, QTRT1, R3HDM1, RAB11FIP3, RAB18, RAB2A, RAB30, RAB5IF, RABEP2, RABGAP1, RABGAP1L, RABGGTB, RAI2, RALGPS1, RAP1GAP, RAP1GDS1, RAP2C, RAPGEF4, RAPGEF5, RARA, RARRES1, RARS1, RASGEF1A, RASGRF2, RASL11B, RASSF1, RASSF5, RB1, RBBP8, RBL2, RBM14, RBM22, RBM25, RBM26, RBM33, RBM42, RBMS3, RBP5, RBPMS, RBPMS2, RCC1, RCCD1, RDH11, RDH14, RECK, RECQL4, REEP2, RELA, RELB, RELL1, RER1, RESF1, RETREG1, REV3L, REXO2, RFNG, RFTN1, RGL2, RGL3, RGS1, RGS10, RGS14, RGS3, RHBDD1, RHBDD2, RHOBTB2, RHOC, RHOU, RIC8B, RILP, RIN1, RINT1, RIOX2, RIPK2, RIPOR2, RMDN2, RMDN3, RNASEH2B, RNASEH2C, RNASET2, RNF103, RNF121, RNF123, RNF135, RNF166, RNF167, RNF217, RNF220, RNF25, RNF41, RNF8, RNH1, RNPEP, ROBO1, ROGDI, RPA3, RPGR, RPLP2, RPRD2, RPS6KA1, RPS6KA4, RPS6KB2, RPUSD1, RRAD, RRP1B, RSF1, RSPRY1, RSRC2, RTEL1, RTKN, RTL5, RTN1, RTN4, RUFY2, RUNX1, RUNX1T1, RUSC1, RWDD3, RXRA, RXRG, RXYLT1, S100A16, S100A2, S100A4, S100A8, SAAL1, SACS, SAMD1, SAP18, SAP30L, SARAF, SART1, SAT1, SATB1, SAXO6, SBNO2, SCAMP2, SCAMP3, SCARA5, SCARB1, SCHIP1, SCNN1A, SCNN1D, SCO2, SCOC, SCPEP1, SCRIB, SCRN2, SCYL1, SDCBP2, SDF4, SDK1, SDR39U1, SEC13, SEC16A, SEC23IP, SEC24C, SEC61A1, SECTM1, SEL1L3, SELENBP1, SEMA4A, SEMA4B, SEMA5B, SEMA6A, SEMA6C, SEMA6D, SEMA7A, SENP3, SEPTIN1, SEPTIN3, SEPTIN5, SEPTIN6, SEPTIN8, SERGEF, SERP1, SERP2, SERPINA5, SERPINF2, SESTD1, SETD2, SETD9, SETDB2, SETX, SF3A1, SF3B2, SFMBT1, SFRP1, SFRP4, SGCA, SGCD, SGCE, SH2D3C, SH3BGR, SH3BGRL3, SH3BP4, SH3BP5L, SH3D19, SH3GLB1, SH3KBP1, SHARPIN, SHH, SHISA6, SHMT2, SHOX2, SIGIRR, SIGLEC1, SIKE1, SIL1, SIPA1, SKIC3, SLA, SLAIN1, SLC10A3, SLC12A6, SLC12A9, SLC13A3, SLC15A4, SLC16A8, SLC17A9, SLC19A1, SLC1A3, SLC1A5, SLC20A2, SLC22A17, SLC22A23, SLC22A5, SLC24A4, SLC25A24, SLC25A25, SLC25A39, SLC25A40, SLC25A46, SLC25A48, SLC27A3, SLC27A4, SLC27A6, SLC29A1, SLC2A4RG, SLC35A2, SLC35B2, SLC35B3, SLC35C1, SLC35D2, SLC36A4, SLC37A4, SLC38A10, SLC38A2, SLC39A10, SLC39A3, SLC39A6, SLC39A7, SLC3A2, SLC41A1, SLC43A1, SLC44A1, SLC44A2, SLC4A2, SLC4A7, SLC52A2, SLC66A2, SLC6A6, SLC75A1, SLC7A10, SLC7A2, SLC7A6, SLC7A8, SLC9A8, SLC9A9, SLCO1C1, SLCO2B1, SLCO3A1, SLCO4A1, SLIT3, SLITRK2, SMAD4, SMAD6, SMAP2, SMARCA1, SMARCAD1, SMARCC2, SMARCD2, SMCHD1, SMG6, SMIM8, SMOC1, SMOX, SMPD1, SMPD2, SMPDL3A, SMTN, SMYD3, SNAP47, SNAPC2, SND1, SNORC, SNRNP25, SNRNP40, SNRNP48, SNX13, SNX2, SNX24, SNX8, SORBS2, SORL1, SOS1, SOX12, SP110, SPAG5, SPARCL1, SPATA13, SPATA2, SPATA7, SPEN, SPG11, SPHK1, SPHK2, SPIDR, SPIN3, SPINT2, SPNS2, SPON2, SPP1, SPSB2, SPTAN1, SPTB, SPTBN1, SPTBN2, SPTBN4, SPTBN5, SQLE, SRA1, SRC, SRCAP, SREK1, SRP54, SRPX, SRSF1, SRSF7, SSH1, SSNA1, ST3GAL4, ST6GALNAC1, ST6GALNAC4, ST6GALNAC6, STAC3, STAMBP, STARD13, STARD3, STARD5, STARD9, STAT6, STIM2, STING1, STK17A, STK3, STK32C, STK35, STK38L, STOML1, STON1, STRIP1, STUB1, STX1A, STX3, STX4, STX6, STXBP2, STXBP6, SUCO, SULF1, SULF2, SUPT3H, SUPT6H, SYCE1L, SYCP2, SYDE1, SYNE3, SYNGR1, SYNM, TAC1, TACC1, TAF2, TAFA5, TAMALIN, TANC1, TANC2, TANK, TBC1D10B, TBC1D10C, TBC1D16, TBC1D2, TBC1D23, TBC1D8, TBP, TBX15, TBX2, TBX3, TC2N, TCAP, TCF12, TCF25, TCHP, TCP11L1, TDRD3, TDRD7, TEAD1, TEDC1, TEF, TEKT3, TENM2, TENT2, TEPSIN, TESK1, TET2, TEX10, TEX2, TEX261, TFAP4, TFB1M, TFG, TFPT, TFRC, TGFBI, TGFBR2, TGM1, TGM2, THAP2, THAP4, THAP8, THBS1, THBS4, THEMIS2, THNSL2, THOP1, THRA, THSD4, THSD7A, THY1, TIA1, TIAM2, TIMM13, TIMP1, TINF2, TIPARP, TJP2, TK2, TLCD3A, TLE2, TLE4, TLN2, TLR5, TM6SF1, TM7SF2, TM9SF4, TMC8, TMCC1, TMCC2, TMCC3, TMEM106C, TMEM109, TMEM123, TMEM126B, TMEM131, TMEM131L, TMEM132A, TMEM132B, TMEM139, TMEM150A, TMEM165, TMEM176A, TMEM176B, TMEM184B, TMEM201, TMEM234, TMEM237, TMEM25, TMEM255A, TMEM259, TMEM39A, TMEM51, TMEM59L, TMEM74B, TMEM79, TMPRSS5, TMTC2, TMUB1, TNC, TNFRSF12A, TNFRSF14, TNFSF12, TNNI2, TNNT2, TNNT3, TNPO2, TNRC6B, TNRC6C, TOLLIP, TOP2B, TP53BP1, TP53I11, TP53I3, TPD52, TPM2, TPP1, TPR, TRABD, TRAF1, TRAK1, TRAPPC11, TRAPPC14, TRAPPC6A, TRAPPC8, TRAPPC9, TREM1, TREM2, TRERF1, TRIB2, TRIM25, TRIM27, TRIM41, TRIM47, TRIM9, TRIO, TRMT44, TRMT61B, TRO, TRPC4AP, TRPM3, TRPS1, TRPT1, TRRAP, TSC1, TSC2, TSC22D2, TSC22D3, TSC22D4, TSEN34, TSPAN17, TSPAN5, TSPAN8, TSTD1, TSTD2, TTC12, TTC21A, TTC38, TTC7B, TTYH2, TUSC3, TUT1, TXLNA, TXNDC5, TXNIP, TYMP, TYW3, UAP1, UBA5, UBALD1, UBAP2, UBE2D1, UBE2E1, UBE2G1, UBE2I, UBE2J2, UBE2Q1, UBE2Z, UBE3B, UBE3C, UBFD1, UBN2, UBR1, UBR4, UBTF, UBXN1, UBXN11, UBXN4, UBXN6, UCHL1, UCHL5, UCK2, UGP2, ULK2, UNC45A, UPP1, UQCC4, UQCC5, UROD, USB1, USP11, USP16, USP19, USP2, USP24, USP25, USP39, USP40, USP44, USP45, USP46, USP47, USP5, USP53, UTRN, VAMP1, VAMP4, VAMP8, VAPB, VARS1, VARS2, VCF1, VCL, VEGFD, VIPR1, VIT, VPS13A, VPS13B, VPS13D, VPS26B, VPS39, VPS45, VPS72, VPS8, VRK2, VSIG4, VWA1, VWA5A, VXN, WAPL, WASF3, WDR20, WDR25, WDR33, WDR4, WDR46, WDR54, WDR70, WDR81, WDR86, WDSUB1, WFDC2, WFDC3, WIPI1, WLS, WNK1, WNT2B, WRN, WSCD2, WWC3, WWOX, WWP2, XAB2, XPO1, XPO5, XPR1, XRCC4, XRRA1, YARS1, YBEY, YDJC, YIF1A, YJEFN3, YKT6, YPEL4, YTHDF3, ZAP70, ZBTB1, ZBTB16, ZBTB47, ZBTB48, ZBTB49, ZBTB7C, ZC3H13, ZC3H18, ZC3H4, ZC3H7A, ZC3H7B, ZCWPW1, ZDHHC9, ZEB2, ZFAND3, ZFC3H1, ZFYVE19, ZGPAT, ZGRF1, ZHX3, ZMAT1, ZMYND15, ZNF10, ZNF174, ZNF185, ZNF23, ZNF248, ZNF276, ZNF318, ZNF334, ZNF337, ZNF385A, ZNF385D, ZNF410, ZNF414, ZNF418, ZNF446, ZNF449, ZNF462, ZNF507, ZNF511, ZNF516, ZNF518B, ZNF536, ZNF575, ZNF579, ZNF580, ZNF608, ZNF623, ZNF644, ZNF646, ZNF800, ZNF84, ZNRF1, ZSCAN32, ZXDC, ZZZ3
Column: supp_gr.216721.116_Supplemental_Data_S2.xlsx-Nerve_Tibial_IR-TE-PCOLCE
Caption: Supplemental Material

Genes (1166): ABCA5, ABCA7, ABCB6, ABCB8, ABCC1, ABCC5, ABHD3, ABI3BP, ABLIM2, ABLIM3, ACACA, ACAD8, ACAD9, ACADM, ACADVL, ACAP3, ACHE, ACIN1, ACOT8, ACSF2, ACSL1, ACSS2, ACTN2, ACYP1, ADAMTS9, ADAMTSL4, ADD1, ADGRD1, ADHFE1, ADIRF, ADISSP, ADNP, ADSL, AEBP1, AFG2B, AGAP3, AGBL5, AGPAT3, AHSA1, AKAP12, AKAP19, AKAP8L, AKT1S1, ALAD, ALDOA, AMOTL1, ANAPC2, ANAPC7, ANGPTL2, ANK1, ANKHD1, ANKRD10, ANKRD2, ANKRD37, ANKRD39, ANKRD46, ANKRD9, ANO6, ANXA5, AP2A1, APBB2, APEX1, APMAP, APPBP2, ARFGAP2, ARFRP1, ARGLU1, ARHGAP12, ARHGAP17, ARHGAP6, ARHGEF1, ARHGEF10L, ARHGEF11, ARID1A, ARID4B, ARID5A, ARID5B, ARL1, ARMC8, ARPC4, ARPP21, ART3, ASB10, ASPH, ASXL2, ATF5, ATG4B, ATOH8, ATOSA, ATP11B, ATP2A1, ATP2B4, ATP2C1, ATP5F1E, ATP5MC1, ATP6V0A1, ATP6V1C1, ATRAID, ATRN, ATXN7L2, AUP1, AURKAIP1, AVIL, AXIN1, B3GNT5, B4GALNT1, B4GALT2, B4GALT7, BABAM2, BAG6, BAZ2A, BBC3, BCAP29, BCAR3, BCCIP, BCKDK, BCL6, BCS1L, BEST3, BID, BIN1, BMERB1, BNIP2, BRAP, BRD1, BRD10, BRD4, BSCL2, BSDC1, BUB3, C1R, C1orf122, C1orf162, C1orf52, C6orf136, C8G, C9orf72, CACNA1S, CACNA2D3, CACNB1, CALCOCO1, CALD1, CALM1, CALM3, CALML4, CALML6, CAMK2A, CAMK2D, CAMK2G, CAMKMT, CAMSAP1, CAPG, CAPN1, CAPN2, CAPN3, CAPN7, CAPNS1, CARM1, CARNS1, CARS2, CASC3, CAV1, CAVIN3, CBLB, CBLL1, CCDC126, CCDC47, CCDC50, CCDC93, CCM2, CCND3, CCNK, CD2BP2, CD36, CD47, CD59, CD81, CDC37L1, CDC42BPA, CDC42EP3, CDC42SE1, CDK16, CDK5RAP2, CDKN1C, CDKN2C, CDS2, CELF1, CENPV, CEP89, CFD, CGGBP1, CHD7, CHD9, CHI3L1, CHKA, CHMP2A, CHRNA1, CHTOP, CIMIP2B, CIRBP, CISD3, CLASP2, CLDND1, CLEC2B, CLINT1, CLIP4, CLK1, CLK4, CLPB, CLTC, CLTCL1, CLYBL, CMC2, CMYA5, CNIH1, CNNM3, CNOT12, COA6, COASY, COL18A1, COL1A1, COL1A2, COL21A1, COL3A1, COL6A1, COL6A3, COPG1, COPZ1, COQ10A, COQ9, COX7A1, CPA1, CPB1, CPNE1, CPNE2, CPSF6, CPT1B, CREB5, CREBZF, CREM, CRTAP, CRTC1, CSF1R, CST3, CSTF3, CTNNB1, CTSF, CTTN, CUTA, CUX1, CXCL12, CYFIP2, CYLD, CYP2J2, CYREN, CYSTM1, CYTH1, CZIB, DAPK3, DBN1, DBP, DCAF5, DCN, DCTPP1, DCUN1D4, DCXR, DDAH1, DDRGK1, DDX17, DDX39A, DDX42, DDX46, DDX5, DEK, DELE1, DERL1, DES, DHPS, DHRS7C, DHX15, DHX37, DIAPH1, DIAPH2, DIXDC1, DKC1, DLAT, DMAP1, DMD, DMPK, DNAJB11, DNAJB2, DNAJC12, DNAJC4, DNASE1L1, DOK7, DPH2, DPP7, DROSHA, DTNA, DTX3, DUSP3, DVL3, DYNC1H1, DYNC1LI2, DYRK1A, DYRK2, DYSF, E2F4, EARS2, ECH1, ECHDC2, ECI2, ECM1, EEF1A2, EEPD1, EFCAB7, EFR3A, EGF, EGFL7, EHBP1L1, EIF2B4, EIF2B5, EIF2S1, EIF4E2, EIF4G1, EIF6, ELOA, EMC10, EMC6, EMG1, EMILIN1, ENG, ENPP2, ENTREP1, ENY2, EPAS1, EPB41L2, EPB41L5, EPC1, EPC2, EPG5, EPS15, EPS15L1, ERF, ERN1, ESRRG, EVI5L, EXOC7, F8, FAAP100, FADS3, FAM120B, FAM13A, FAM174A, FAM219B, FAM222B, FAM3A, FANCL, FARP2, FASTKD4, FBLN2, FBXO22, FBXO3, FBXO32, FBXW5, FCSK, FECH, FERMT2, FEZ1, FEZ2, FGF13, FHIP1B, FHIP2B, FHOD1, FHOD3, FLNB, FLRT2, FMC1-LUC7L2, FN3K, FOXO4, FOXRED1, FPGS, FRMD3, FTSJ3, FUBP3, FUZ, FXYD1, GAA, GAK, GALT, GANC, GAS6, GATM, GBA2, GBP2, GCFC2, GDI1, GET1, GFER, GLS, GMPR2, GNL1, GOSR2, GPAA1, GPATCH4, GPD1, GPD1L, GPR146, GPRC5B, GPT, GREB1L, GRTP1, GSE1, GSK3B, GSN, GSTT1, GSTZ1, GTF2A2, GTF3A, GTF3C1, GTF3C5, GUK1, GYPC, GYS1, HCFC1R1, HDAC4, HDAC7, HDLBP, HEBP2, HECTD4, HELQ, HERC3, HES4, HEXIM2, HHATL, HIPK3, HIRIP3, HJV, HLA-DMA, HLTF, HMCES, HMG20A, HNRNPM, HOOK2, HOXB2, HOXC9, HPN, HPS4, HSBP1L1, HSD17B8, HSPA14, HSPG2, HUWE1, HYAL2, HYCC1, HYI, IDH3B, IFI16, IFRD1, IGDCC4, IGFBP3, IGFBP7, IKBKB, IL17D, IL17RC, IL1R1, IL24, ILF3, ILRUN, INF2, INO80E, INPP4B, INTS11, IP6K2, IP6K3, IPO13, IQCJ-SCHIP1, IQSEC2, IRF2BP2, ITCH, ITFG1, ITGA1, ITGA5, ITGA7, ITGAE, ITGB1BP2, ITGB6, ITIH3, ITIH4, ITPA, ITPR1, IVNS1ABP, JADE2, JOSD2, JPT1, JTB, KALRN, KANSL1L, KAT6B, KAT8, KCNAB2, KCNC4, KCNMA1, KCNT1, KDM3B, KHDRBS1, KIAA0408, KIAA1217, KICS2, KIF13A, KIF22, KLF13, KLF3, KLHL18, KLHL36, KMT5B, KPNA1, KRIT1, KRR1, KTN1, L3MBTL2, LAMB1, LANCL1, LARP6, LAS1L, LDB2, LDHD, LEMD2, LENG8, LGALSL, LGI4, LGR5, LIN7B, LIPE, LMNA, LPCAT4, LRCH4, LRIG3, LRP1, LRRC14, LRRC32, LRRFIP2, LRRK2, LSM1, LSM6, LSMEM1, LSP1, LTBP2, LUC7L, LUC7L3, LYPLAL1, MAF, MAF1, MAFK, MAGED2, MALT1, MAMDC4, MAMSTR, MAN1B1, MAP1S, MAP2K6, MAP3K2, MAP3K5, MAP3K7, MAP3K8, MAP4, MAP4K3, MAP4K4, MAP7D1, MAPK12, MAPK3, MAPKAP1, MAPRE2, MAPRE3, MAPT, MARCHF5, MARCHF6, MARCHF7, MARK4, MAX, MAZ, MBD1, MBD5, MBNL1, MBOAT2, MBP, MBTPS1, MCMBP, MDH2, MDK, MECP2, MED14, MEF2C, MEF2D, MESP1, METTL13, METTL25B, METTL26, METTL9, MFGE8, MFSD12, MGAT1, MGST2, MIB2, MICAL2, MID1IP1, MIDN, MIEF1, MIEN1, MITD1, MKNK2, MLF1, MLIP, MMAA, MMGT1, MON1A, MPDZ, MPZ, MPZL2, MRAS, MRC2, MRPL33, MRPL34, MRPS34, MSH6, MSL1, MTA3, MTCH1, MTCH2, MTFR1, MTMR10, MTMR14, MTMR3, MTOR, MTR, MTSS2, MTURN, MUS81, MUSTN1, MXD4, MXI1, MXRA8, MYH11, MYH14, MYL1, MYL3, MYL5, MYL6, MYLK2, MYO18B, MYO19, MYOF, MYOM1, MYOM2, MYOM3, MYOT, MYSM1, MZF1, N4BP1, N4BP2L1, NAA25, NAA30, NCAM1, NCK2, NCOA1, NDRG1, NDRG2, NDUFC1, NDUFV1, NEDD4L, NEDD9, NELFE, NEURL1, NFATC1, NFIC, NFIX, NIT2, NOL3, NOSTRIN, NOTCH4, NPDC1, NPRL2, NPTN, NR4A2, NRAP, NRDC, NSD1, NSD3, NSFL1C, NSMAF, NUP205, NUP214, NUP98, NXF1, OBSL1, OGA, OGT, OLFM1, ORMDL1, OS9, OSBPL1A, OSBPL6, OXLD1, OXSM, P4HB, P4HTM, PALLD, PARD3, PATZ1, PAXBP1, PCBP4, PCED1A, PCGF5, PCID2, PCNT, PCNX1, PCOLCE, PCOLCE2, PDE2A, PDE4A, PDE4B, PDE5A, PDK2, PER1, PEX11B, PEX5, PFKFB2, PFKFB3, PFKP, PFN2, PHC2, PHF1, PHF14, PHKB, PHLDB2, PHPT1, PHYKPL, PI4KB, PICK1, PIDD1, PIGC, PIGO, PIGT, PIH1D1, PIK3R1, PIK3R3, PINK1, PITPNA, PITRM1, PITX2, PKIA, PLAAT3, PLCD4, PLCL1, PLEC, PLPP1, PLXDC2, PLXNA2, PMEPA1, PNISR, PNPLA7, PODXL, POFUT2, POGK, POLL, POLR1D, POLR3E, POLR3H, POMC, POR, PPFIA4, PPFIBP2, PPIG, PPIL2, PPM1A, PPM1G, PPM1L, PPP1R14A, PPP1R16A, PPP1R18, PPP1R7, PPP2R3A, PPP6R2, PPT2, PRDM2, PRKACA, PRKAG2, PRKAR1A, PRMT2, PRPF31, PRRC2B, PRRG1, PRRX1, PRSS23, PSMA3, PSMB10, PSMB4, PSMB8, PSMC5, PSMD11, PSMD6, PSMF1, PTAR1, PTGES2, PTP4A3, PTPA, PTPN3, PTS, PXMP2, PXN, PYGM, PYM1, PYROXD2, QTRT1, R3HDM1, RAB11FIP3, RAB2A, RAB30, RAB5IF, RABGGTB, RAPSN, RARA, RASIP1, RASSF4, RASSF5, RBCK1, RBFOX1, RBFOX2, RBM14, RBM17, RBM24, RBM25, RCAN2, RCOR3, RELA, RELCH, RELT, RER1, RESF1, REXO2, RFNG, RGMA, RGS3, RHOBTB2, RIDA, RILP, RILPL1, RIPOR2, RMP64, RNASEH2C, RNF123, RNF146, RNF149, RNF167, RNMT, RPGR, RPRD2, RPTOR, RRAGD, RTN4, RUSC1, RXRA, RXRG, S100A13, S100A16, SAP18, SARAF, SAT2, SATB1, SCAF4, SCHIP1, SCML1, SCN1B, SCN5A, SCPEP1, SCRN2, SDF4, SDHB, SEC16A, SELENBP1, SEMA4D, SEMA6C, SEPHS2, SEPTIN11, SEPTIN9, SERP1, SERPINB6, SESN1, SESTD1, SETD6, SETX, SFSWAP, SGCA, SGCD, SH3BGRL3, SH3GLB1, SH3GLB2, SH3KBP1, SIKE1, SIL1, SIPA1L3, SIRT7, SLAIN2, SLC15A4, SLC19A2, SLC1A4, SLC20A2, SLC22A5, SLC25A12, SLC25A18, SLC25A25, SLC25A28, SLC25A39, SLC26A6, SLC29A1, SLC2A4RG, SLC35A2, SLC37A4, SLC38A2, SLC39A3, SLC3A2, SLC41A1, SLC44A1, SLC52A2, SLC5A6, SLC61A1, SLC7A2, SLC7A6, SLC7A8, SLCO3A1, SLCO4A1, SMAD4, SMARCA2, SMARCA4, SMARCC2, SMARCD3, SMG6, SMPDL3A, SMTN, SMTNL2, SNED1, SNRNP40, SNU13, SNX13, SNX8, SORBS1, SPARC, SPARCL1, SPATA2, SPG11, SPIDR, SPNS2, SPRTN, SPRY1, SPTAN1, SPTB, SPTBN1, SQOR, SRA1, SRCAP, SREBF1, SREK1, SRF, SRSF1, SRSF7, SSNA1, ST6GALNAC6, ST7, STIMATE, STK40, STOML1, STX4, SYNE1, SYNE2, SYNPO2, TACC1, TACC2, TAF6L, TARBP1, TARBP2, TARS3, TBC1D14, TBC1D4, TBC1D8, TBCD, TBCE, TBX2, TCEA2, TCF3, TEAD3, TEAD4, TEF, TFCP2, TFIP11, TGM2, THAP4, THAP7, THBS1, THBS4, THOC1, THRA, THUMPD2, THYN1, TIAL1, TIAM2, TIMM13, TIMMDC1, TIMP1, TJP2, TLE4, TLE5, TM2D3, TMBIM6, TMCC1, TMCC2, TMED5, TMEM123, TMEM131, TMEM150A, TMEM165, TMEM201, TMEM237, TMEM259, TMEM88, TMEM8B, TMOD1, TMTC1, TMUB1, TNIK, TNNT2, TNNT3, TNRC6A, TNRC6B, TNS1, TOB1, TOLLIP, TP53BP1, TP53I11, TPCN2, TPR, TRADD, TRAPPC2L, TRDN, TRIB2, TRIM41, TRIM54, TRIM55, TRIM7, TRNAU1AP, TRO, TSC2, TSC22D1, TSC22D2, TSC22D3, TSC22D4, TSFM, TSPAN15, TSPAN7, TSPAN8, TSPYL2, TSTD1, TTC17, TTC23, TTC7B, TTLL11, TTLL5, TTN, TXNDC5, TXNIP, TXNL4A, U2SURP, UACA, UBALD2, UBE2D1, UBE2G1, UBE2I, UBE3B, UBFD1, UBL7, UBQLN1, UBR3, UBTF, UBXN1, UCK2, UCKL1, UCP3, UGP2, ULK1, ULK2, UNC45B, UQCC5, URI1, UROD, UROS, USP11, USP2, USP21, USP25, USP31, VAMP8, VAPB, VCL, VPS13A, VPS13C, VPS26B, VPS8, WDR13, WDR25, WDR33, WDR6, WDR81, WDTC1, WNT4, WRNIP1, WSCD1, WWC3, WWP2, XBP1, XIRP1, XIRP2, XPO4, YARS1, YBEY, YIPF1, YJEFN3, YJU2B, YPEL5, YTHDC1, ZBTB1, ZBTB16, ZBTB38, ZBTB47, ZC3H13, ZC3H18, ZCCHC2, ZDHHC16, ZEB2, ZFAND3, ZFAT, ZFC3H1, ZFTRAF1, ZFYVE19, ZHX3, ZMAT2, ZMYM2, ZMYND11, ZNF213, ZNF263, ZNF276, ZNF385A, ZNF385B, ZNF496, ZNF514, ZNF579, ZNF580, ZNF623, ZNF76, ZNF768, ZNF775, ZNF800, ZNF84, ZNRD2, ZNRF1, ZSCAN9, ZXDC, ZZZ3
Column: supp_gr.216721.116_Supplemental_Data_S2.xlsx-Skeletal_Muscle_IR-TE-MYBPC1
Caption: Supplemental Material

Paper: PMC5668942 (part 6 of 9)
